Paper: PMC9978139
Source: Rummagene, which extracts columns of genes from supplementary tables. Genes are given as human symbols even where the study used another organism, and not in the table's order.

Column: fonc-13-1036356.nxml--Gene
Caption: The key gene mutations across the family were listed in **Table 2**  Key gene mutation across the familyMST1LMAML3DCHS2SLAIN1KMT2CPDE4DIPTPTE
Genes (6): MAML3 TPTE KMT2C SLAIN1 DCHS2 PDE4DIP
